Gene lists read by software from the paper's tables and supplementary files (Rummagene). Names were converted to human gene symbols, whatever the organism studied; row order is not kept.

Genes (684): AAMP, ABCD4, ABCF1, ABHD11, ABHD4, ABI2, ACAA1, ACBD4, ACP1, ACSL3, ACTN4, ADAM15, ADGRE5, ADIPOR2, ADRM1, AGAP2, AGTPBP1, AK2, AKAP13, AKNA, ANKRD11, ANKRD13D, ANKRD16, ANKS6, ANKZF1, ANXA2, ANXA5, AP1G2, AP3S2, APLP2, APTX, AQP3, ARAP1, ARFRP1, ARGLU1, ARHGAP31, ARHGEF1, ARID4A, ARL1, ARPC1A, ARPC2, ARRDC1, ARRDC3, ASAH1, ASAP1, ASNS, ATF3, ATG16L1, ATG16L2, ATG4D, ATG9A, ATOSA, ATP13A2, ATP9B, ATRX, ATXN1, ATXN2L, BAHD1, BAZ1A, BAZ2A, BBX, BCORL1, BCR, BCS1L, BDP1, BIRC5, BLNK, BLTP2, BMP8A, BORCS8-MEF2B, BRAT1, BRD8, BRF1, BRPF1, BTBD1, C14orf93, C1RL, C1orf50, CALCOCO1, CAPRIN2, CARD16, CARS1, CASP10, CASP8, CAST, CC2D1B, CCDC159, CCDC57, CCDC90B, CCM2, CCNDBP1, CCNL1, CCNQ, CCNT2, CD300A, CD46, CD79B, CD86, CDK11B, CDK14, CDK5RAP1, CELF2, CENPT, CEP170, CERS5, CHD2, CHD8, CHD9, CHMP7, CIRBP, CLASP1, CLASRP, CLDND1, CLK1, CLK4, CLN3, CMSS1, CNIH1, CNOT4, CNTROB, COASY, COBLL1, COG7, COPS4, COX18, COX20, CPNE1, CRAMP1, CREM, CRTC1, CSAD, CSE1L, CSNK1E, CTU2, CUL2, CUX1, CWF19L2, CXXC1, CYBC1, CYRIB, CYTH1, D2HGDH, DALRD3, DBF4, DCAF1, DCUN1D2, DDX39B, DDX47, DDX51, DDX59, DEDD, DEF8, DENND1B, DENND4B, DGKZ, DGUOK, DHRS13, DHX34, DIP2A, DLG1, DNAAF5, DNAJC19, DNM2, DNPEP, DPH5, DPH7, DPP7, DPP9, DUS2, DUS3L, DUT, EAF1, EEIG1, EFCAB14, EGLN1, EGLN2, EIF2B5, EIF3B, EIF3G, EIF3J, EIF4A2, EIF4E2, EIF4E3, EIF4G3, EIF5A, EIF6, ELL2, ELMOD3, EML2, EML3, ENTR1, EPHX2, ESYT1, ESYT2, EXOC2, EXOC3, FAIM, FAM120B, FAM193B, FAM221A, FAM3C, FAM53C, FARP2, FASTK, FBXO7, FDPS, FLNA, FLYWCH1, FMNL1, FNBP4, FUS, GAK, GALT, GBA2, GCC2, GCN1, GET4, GFM1, GGCX, GIT2, GLCCI1, GLI4, GLMP, GNL2, GOLGA2, GOLGB1, GORASP1, GPBP1L1, GPN3, GRINA, GSAP, GTPBP1, GUK1, HAUS5, HCFC1, HDAC10, HDAC9, HDLBP, HECTD3, HERC1, HGS, HIPK1, HLCS, HMGCL, HMGXB3, HNRNPA1, HNRNPH3, HRAS, HSF1, HSPA9, HUWE1, IDH3A, IFT27, IFT54, IGLL5, IKZF1, IKZF3, ILF3, ILKAP, ING4, INO80E, INPPL1, INTS3, INTS6L, IPPK, IRF3, IRF4, IRF9, ISCA1, ISYNA1, ITIH4, IZUMO4, JMJD7-PLA2G4B, KANK1, KANSL2, KAT6B, KDM2B, KDM4C, KHDC4, KIAA0319L, KIF21A, KIF9, KLC1, KLHL24, KMT2A, KMT5B, KYAT3, LAMP2, LAMTOR5, LHPP, LIG1, LIN7B, LMF1, LRCH4, LSM14A, LSR, LTAP1, LUC7L2, LUC7L3, LY9, LZTFL1, M6PR, MACROH2A1, MAD1L1, MADD, MAN2A2, MAN2C1, MAP2K7, MAP3K8, MARF1, MARK3, MAST2, MBD1, MBNL1, MBTPS1, MED30, MEF2A, MEF2C, MEN1, METTL25B, MFF, MFSD1, MGAT1, MICALL1, MIDEAS, MIOS, MIS18BP1, MKKS, MNMIP1, MON1B, MORF4L2, MPHOSPH9, MPI, MPPE1, MPV17, MPZL1, MRPL2, MRPL32, MRPL49, MRPL55, MRTFA, MTERF4, MTG1, MTHFD1L, MTIF3, MTOR, MVB12A, MVD, MXRA8, MYO9B, NAA20, NABP1, NAGK, NAPRT, NARS1, NCF4, NCOR2, NDUFAF6, NDUFS2, NECAB3, NEIL1, NFAT5, NFATC1, NGLY1, NHERF1, NKTR, NLK, NME6, NMT1, NOC4L, NOL8, NR1H2, NR4A1, NSUN2, NT5C3A, NT5DC1, NUP133, NXPE3, ODF2, OGFOD2, ORMDL1, OS9, OSBPL9, OSGEP, OXR1, P4HTM, PABPC4, PAN2, PANK4, PAOX, PAQR6, PARP2, PARVG, PCIF1, PCNX4, PCYT1A, PDCD4, PDCL3, PER1, PEX19, PEX26, PFAS, PFDN5, PFKL, PFKM, PGAP3, PHF1, PHF14, PHF20L1, PHKG2, PIGG, PIGX, PIN4, PIP5K1C, PKP4, PLD3, PMS2, PNPLA6, POFUT2, POLG, POLL, POLR1H, PORCN, PPARA, PPCDC, PPFIA1, PPM1K, PPP1R12A, PPP1R12C, PPP1R13B, PPP1R16A, PPP1R35, PPP1R7, PPP2R2D, PPP2R5C, PPP4R2, PPRC1, PQBP1, PREP, PRKAG1, PRKAR1A, PRKCD, PRKDC, PRMT7, PRP4K, PRPF31, PRRC2A, PRRC2B, PRXL2C, PSEN2, PSMB9, PSMC1, PSMD1, PSMD13, PSMD14, PSPH, PTCD3, PTK2B, PTMA, PTS, RAB24, RAB28, RAB30, RAB5IF, RAB6A, RABGEF1, RAI1, RALGDS, RANBP3, RASSF7, RBM10, RBM25, RBM39, RBM5, RCBTB2, RCOR3, RCSD1, REPIN1, RESF1, RETSAT, REV1, RFX1, RGS12, RGS3, RHOF, RIC1, RMDN1, RNF14, RNF145, RNF216, RNH1, RPL18A, RPL21, RPL9, RPS15, RPS24, RPS7, RREB1, RRP12, RSRC2, RTN3, RTN4, RUVBL1, RWDD1, RYK, SAP30BP, SCAF11, SEC14L1, SEC22C, SEC24B, SECISBP2, SETD7, SFI1, SFT2D1, SGSM2, SH3TC1, SIRAL2, SLC12A4, SLC20A1, SLC25A26, SLC26A6, SLC35A3, SLC5A6, SLC71A1, SLC75A1, SLMAP, SLTM, SLX9, SMARCB1, SMARCD1, SMC4, SMG6, SMIM7, SNAP23, SNAPC3, SNW1, SOD2, SON, SOS1, SP140L, SPCS2, SPINDOC, SPNS1, SPOPL, SREK1, SRP9, SRSF11, SRSF7, SSBP1, SSBP4, ST3GAL5, ST3GAL6, ST6GAL1, STAT2, STAU1, STK11IP, STK26, STK40, SULT1A1, SUMO1, SUN1, SUN2, SUPT20H, SWI5, TARS2, TARS3, TBC1D14, TBC1D17, TBCEL, TBP, TDP1, TEDC1, TENT2, TERF2, TESK2, TEX10, TFPT, THADA, THAP7, THUMPD2, TIAL1, TINF2, TJP2, TLE3, TM2D3, TMEM126B, TMEM131, TMEM183A, TMEM259, TMEM268, TMEM39A, TMEM87B, TMEM91, TMEM9B, TMUB2, TNFRSF14, TNIP2, TNRC18, TOP1, TOP1MT, TOP3B, TOP6BL, TOR1AIP1, TOR1AIP2, TPRA1, TRAPPC10, TRAPPC13, TRAPPC2L, TRAPPC4, TRIM26, TRIM4, TRIM8, TRIP11, TRIP12, TRPV2, TSEN54, TSG101, TSPAN4, TTF1, TTI1, TTLL3, TTLL5, TTLL7, TXNRD1, U2AF1L4, UAP1, UBE2G2, UBE2J2, UBE2Q1, UBP1, UBQLN1, UBR5, UBXN4, UCHL5, UHRF2, ULK3, UNC50, UNK, UNKL, UPF2, UPF3A, UPP1, UTP18, UTP4, VDAC2, VPS35L, VPS9D1, WBP1, WDR19, WDR24, WDR41, WDR55, WDR73, WDR83, WDR90, WIPF1, WRAP73, WTAP, XBP1, XPNPEP1, YBEY, YDJC, YPEL5, ZBP1, ZC3H11A, ZC3H18, ZC3H6, ZC3H7A, ZCCHC9, ZDHHC5, ZDHHC6, ZFAND6, ZFC3H1, ZFYVE19, ZGPAT, ZMYND8, ZNF106, ZNF148, ZNF275, ZNF276, ZNF446, ZNF655, ZSCAN25, ZXDC
Column: 41408_2022_759_MOESM8_ESM.xlsx-SupplementaryTable5-GeneSymbol
Caption: Using the DepMap CRISPR dataset (2**1**)  Supplementary Table 1

Genes (1258): AACS, AAMP, AARS2, AASS, ABCB8, ABCC10, ABCD4, ABCF1, ABCF3, ABHD11, ABHD16A, ABHD2, ABHD3, ABHD4, ABI1, ACACB, ACAD11, ACBD4, ACBD5, ACP1, ACSL3, ACSS2, ACTN4, ACTR10, ACTR1B, ACTR8, ACVR1B, ADAM15, ADAM19, ADAMTS13, ADIPOR1, ADIPOR2, ADRM1, ADSL, AGFG1, AGTPBP1, AKAP13, ALDH3B1, ALG11, AMPD2, ANKHD1, ANKMY1, ANKRD10, ANKRD11, ANKRD13A, ANKRD13D, ANKRD17, ANKRD50, ANKS3, ANKZF1, ANXA2, ANXA5, ANXA6, AP1B1, AP1G1, AP1G2, AP1S2, AP3S1, AP3S2, AP4M1, AP5Z1, APH1B, APMAP, APP, ARAP1, ARF1, ARFGAP2, ARGLU1, ARHGAP17, ARHGAP23, ARHGAP39, ARHGEF1, ARHGEF11, ARHGEF9, ARID4B, ARL1, ARMC10, ARMH1, ARMH3, ARPC2, ARPP19, ARRDC1, ARRDC3, ASAP1, ASCC3, ASIC3, ASNS, ASXL1, ATAD2, ATAT1, ATE1, ATG10, ATG16L1, ATG16L2, ATG4D, ATG9A, ATL3, ATOSA, ATOSB, ATP11A, ATP13A1, ATP13A2, ATP2A3, ATP6V0A2, ATP6V0B, ATPAF2, ATRIP, ATXN1, ATXN2L, AURKB, B4GALT3, B4GALT4, BACH2, BANP, BAP1, BAZ1A, BAZ2A, BBX, BCAS3, BCLAF1, BCOR, BCORL1, BCR, BCS1L, BID, BIRC5, BLNK, BLTP1, BLTP2, BMAL1, BOD1L1, BORCS8-MEF2B, BRAT1, BRD3, BRF1, BRMS1L, BRPF1, BRPF3, BSDC1, BTBD1, BTBD3, BTN3A1, BTRC, BUD23, BZW2, C12orf43, C14orf93, C16orf86, C1RL, C1orf50, C2CD5, C3orf18, CABIN1, CADPS2, CALCOCO1, CALU, CAMK2G, CANT1, CAPRIN2, CARD19, CARD9, CARM1, CARMIL1, CARS1, CARS2, CASC3, CASP10, CAST, CBY1, CC2D1B, CCAR2, CCDC125, CCDC157, CCDC25, CCDC28B, CCDC85C, CCDC90B, CCL4, CCM2, CCNB1IP1, CCND3, CCNDBP1, CCNL1, CCNL2, CCNT2, CD160, CD164, CD300A, CD44, CD46, CD55, CD79B, CD86, CDC42SE1, CDK10, CDK11B, CDK13, CDK14, CDK7, CELF2, CENPT, CENPV, CEP131, CEP170, CEP192, CERS2, CERS5, CES2, CFAP44, CFP, CHD4, CHD8, CHD9, CHMP7, CHUK, CIITA, CIRBP, CLASRP, CLDND1, CLIP1, CLK1, CLK2, CLK4, CLN3, CLN6, CNIH1, CNN2, CNOT1, CNOT8, CNTRL, CNTROB, COA1, COASY, COBLL1, COPB2, CORO1B, COX20, CPNE1, CPPED1, CPSF4, CRACR2B, CREM, CRLS1, CRTC1, CSAD, CSPP1, CSTF2, CTC1, CTDSP2, CTU2, CUL2, CUL5, CXXC1, CYB561D2, CYB5R1, CYP20A1, CYP27B1, CYP2R1, CYRIB, CYTH1, CYTH4, D2HGDH, DALRD3, DCAF1, DCTN4, DCUN1D2, DDX11, DDX19A, DDX23, DDX39B, DDX41, DDX46, DDX47, DDX51, DDX55, DDX59, DECR1, DEDD, DEF8, DENND10, DENND1B, DENND4B, DENND5B, DEXI, DGAT1, DGKA, DGUOK, DHRS13, DHX34, DIABLO, DLG1, DLST, DMAC2, DMPK, DMTF1, DNAJC11, DNAJC16, DNAJC19, DNHD1, DNM2, DOCK8, DOK1, DOP1A, DPEP2, DPH1, DPH5, DPH7, DPP7, DPP9, DROSHA, DTNB, DUS3L, DUT, DYNC1LI1, EAF1, EAF2, EBP, ECPAS, EED, EEF2KMT, EEIG1, EFCAB14, EGLN1, EGLN2, EIF2B5, EIF3B, EIF3G, EIF3J, EIF4E2, EIF4E3, EIF5A, EIF6, ELAC2, ELK3, ELL2, ELMO2, ELMOD3, ELOC, ELOVL1, EMILIN1, EML2, EML3, ENOSF1, ENTPD6, ENTR1, EPN2, ERBIN, ERGIC1, ESYT1, ESYT2, ETFRF1, ETV5, EXOC3, EXOSC10, EZH2, FADS3, FAHD2A, FAIM, FAM107B, FAM120B, FAM193B, FAM219A, FAM221A, FAM234A, FAM53C, FAN1, FANCE, FANCG, FANCI, FARP2, FASTK, FASTKD4, FBXL12, FBXO21, FBXO7, FBXW11, FBXW5, FCF1, FCHSD1, FCSK, FDFT1, FDPS, FKBP15, FKRP, FLII, FLNA, FLNB, FLYWCH1, FMNL1, FNBP4, FOXK2, FOXN2, FOXP4, FRS2, FUBP1, FUOM, FUS, FYRD1, FZD6, GABARAPL1, GAK, GALNT7, GALT, GATAD2A, GBA2, GBF1, GCC2, GCN1, GCOM1, GET4, GFM1, GGA3, GGCX, GIGYF2, GIT2, GK5, GLI4, GNE, GOLGA2, GOLM2, GOLT1B, GON4L, GORASP1, GPATCH8, GPBP1L1, GPR155, GRINA, GRK2, GRK6, GSAP, GSKIP, GTF2I, GTF3C1, GTPBP1, GTPBP10, GUK1, HACD4, HACL2, HADH, HAUS5, HBP1, HBS1L, HCFC1, HDAC10, HDAC2, HDAC5, HDAC9, HDDC3, HDLBP, HECTD3, HELZ, HERC1, HIP1R, HIPK1, HIRA, HLA-DRB1, HMG20B, HMGCS1, HMGN1, HMGXB3, HMOX2, HNRNPH3, HOMER3, HPS4, HRAS, HROB, HSF1, HSF4, HSPA9, HSPH1, HYCC2, HYOU1, ID1, IDE, IDH3A, IFRD2, IFT43, IGF1R, IGHMBP2, IGLL5, IKZF1, IKZF3, IL15RA, IL18BP, IL1B, IL6ST, ILF3, IMMP1L, INCENP, INF2, ING4, INIP, INO80C, INO80E, INPP5A, INPP5B, INPPL1, INTS13, INTS3, INTS6L, INTS8, IPPK, IRF3, IRF5, IRF9, ISG20, ISYNA1, ITGB1BP1, ITPA, IVNS1ABP, IZUMO4, KANK1, KANK2, KANSL2, KCNAB2, KCTD13, KCTD20, KDM2A, KDM2B, KDM4B, KHDC4, KIAA0040, KIAA0319L, KIAA1217, KIAA1586, KIF1B, KIF27, KLC1, KLC4, KLF3, KLHL2, KLHL25, KMT2A, KMT2D, KMT5A, KRIT1, KRTCAP2, KTN1, KYAT3, LAMP2, LANCL1, LARP1B, LARP4, LETM2, LETMD1, LIG3, LMBR1L, LMBRD1, LNPK, LRBA, LRCH4, LRIG1, LSM14A, LSR, LTAP1, LTBP3, LUC7L, LUC7L2, LY6G5C, LY75-CD302, LY9, LYRM1, LZTFL1, M6PR, MACROH2A1, MADD, MALT1, MAN2A2, MAN2C1, MANBAL, MAP2K7, MAP3K12, MAP3K8, MAP4K4, MAPK7, MAPK8IP3, MARCHF2, MARCHF6, MAST2, MASTL, MAU2, MBD6, MBNL1, MBTPS1, MCM7, MDP1, MECP2, MED15, MED20, MED30, MEF2A, MEF2C, MEN1, METTL17, METTL25B, METTL3, MFF, MFSD1, MFSD8, MGA, MGAT1, MGME1, MICAL1, MICALL1, MIDEAS, MIEF1, MIOS, MKNK2, MLH1, MLST8, MLX, MMS19, MNAT1, MON1B, MON2, MORF4L2, MPHOSPH6, MPHOSPH9, MPPE1, MPZL1, MRNIP, MRPL2, MRPL32, MRPL33, MRPS6, MRRF, MRTFA, MTERF4, MTG1, MTHFD1L, MTHFR, MTMR14, MTOR, MVD, MXRA8, MYCBP2, MYL12A, MYLK, MYO15B, MYO18A, MYO5A, MYO6, MYO9B, NAA15, NAA16, NAA25, NAAA, NABP1, NADK, NADK2, NADSYN1, NAGK, NARF, NARS1, NBAS, NBPF9, NCAPD2, NCAPD3, NCF4, NCOA2, NCOA3, NCOA6, NCOR2, NDUFAF7, NDUFS2, NECAB3, NEDD9, NEK4, NEK9, NELFE, NEO1, NFAT5, NFE2L1, NFKB1, NGLY1, NHERF1, NIN, NIP7, NIPA1, NIPA2, NIPBL, NKAP, NKTR, NLE1, NLRC5, NOC4L, NOL3, NOL8, NOSIP, NPRL2, NQO2, NR4A1, NRBP2, NSD2, NSUN5, NT5C, NUDCD3, NUDT8, NUP133, NUP188, NUP205, NUP50, NUTF2, OARD1, OGDH, OGFOD2, OMA1, ORMDL1, OS9, OSBPL9, OSGEP, OTUD7B, P2RY10, P3H1, P4HTM, PABPC1L, PACC1, PAM, PAN2, PAN3, PANK4, PAOX, PARP8, PCBP3, PCGF3, PCID2, PCIF1, PCK2, PCNX3, PCYT1A, PDCD4, PDPK1, PELI1, PELP1, PER1, PEX1, PEX26, PFAS, PFDN5, PGAP3, PGS1, PHF11, PHF20, PHF20L1, PHF3, PHKG2, PHRF1, PHYH, PHYKPL, PI4KB, PIGG, PIGH, PIGX, PIK3AP1, PIN4, PINX1, PIP4K2C, PIP4P1, PIP5K1C, PITPNB, PITPNC1, PITRM1, PKIG, PLCD1, PLCG1, PLD3, PMM2, PNKP, PNPLA6, POC1B, POC5, POFUT2, POLA2, POLB, POLG, POLL, POLM, POLR3H, POMT1, PON2, POR, PORCN, PPARD, PPFIA1, PPID, PPM1A, PPM1K, PPP1R12A, PPP1R12C, PPP1R13B, PPP1R16A, PPP1R35, PPP1R3F, PPP1R7, PPP2R2D, PPP2R5C, PPP3CC, PPRC1, PPT2, PQBP1, PRC1, PRDM2, PRDM4, PRIMPOL, PRKACA, PRKAG2, PRKAR1A, PRKCD, PRKRIP1, PRMT2, PRP4K, PRPF3, PRPF31, PRPF40A, PRPSAP2, PRR12, PRR14, PRR4, PRR5, PRRC2A, PRRC2B, PRXL2C, PSEN1, PSEN2, PSMC6, PSMD1, PSMD13, PSME3, PSME4, PTBP3, PTCD3, PTK2B, PTMA, PTPN6, PTPRE, PTS, PUM2, PYM1, QSOX2, RAB24, RAB29, RAB30, RAB35, RAB5IF, RABEP1, RABGAP1L, RABGEF1, RABL6, RAI1, RALGDS, RALGPS1, RALGPS2, RANBP3, RANGAP1, RAP1B, RAP2C, RARA, RASA2, RASSF7, RBIS, RBM10, RBM25, RBM34, RBM39, RBM5, RBM6, RCBTB2, RCHY1, RCN1, RCOR3, RCSD1, REC8, RECQL4, RELL2, REPIN1, RESF1, RETSAT, REV1, REX1BD, REXO1, RGS3, RHEBL1, RIN3, RINT1, RIPK1, RLIG1, RMP64, RNASEK, RNF111, RNF123, RNF14, RNF145, RNF34, RNF38, RNH1, ROBO3, RPL18A, RPL22L1, RPL7L1, RPS15, RPS24, RPS5, RPS6KA1, RPS7, RPS9, RRAS, RREB1, RRP12, RSAD1, RTN4, RUFY1, RUFY2, RUSC1, RWDD1, RYK, S100A13, S100A6, SAFB, SAFB2, SAMD12, SAP30BP, SAR1A, SAT1, SAXO6, SBF1, SCAF11, SCAF8, SCAMP5, SCNM1, SCRIB, SCYL1, SEC11A, SEC14L1, SEC16A, SEC22C, SEC61A1, SECISBP2, SELENOT, SENP7, SEPTIN8, SETD5, SF3B3, SFMBT1, SFMBT2, SIRAL2, SIRT3, SIRT5, SKIC2, SLAMF1, SLAMF7, SLC12A4, SLC15A2, SLC15A4, SLC20A1, SLC25A16, SLC25A26, SLC25A33, SLC25A39, SLC30A5, SLC35A1, SLC35A2, SLC35A3, SLC35D1, SLC37A3, SLC43A2, SLC45A4, SLC5A6, SLC66A2, SLC71A1, SLC71A2, SLC75A1, SLC7A6, SLC7A7, SLCO5A1, SLFN12L, SLMAP, SLTM, SMAD5, SMAP1, SMARCA2, SMARCA5, SMARCB1, SMARCC2, SMARCD1, SMARCD3, SMIM7, SNAP23, SNAPC3, SNRPA1, SNW1, SNX13, SNX15, SNX17, SNX25, SOAT1, SOD2, SON, SORBS3, SOS1, SP140, SPINDOC, SPNS1, SPOP, SPOPL, SRBD1, SREK1, SRP9, SRSF11, SRSF4, SRSF7, SS18, SSB, SSBP1, SSR1, SSR2, ST3GAL1, ST3GAL5, ST6GAL1, STAG2, STAT2, STAU2, STIM1, STIMATE-MUSTN1, STING1, STK11IP, STK26, STK40, STRADA, STRN3, STUB1, STX2, SUB1, SUN1, SUN2, SUPT20H, SUZ12, SYNE1, SYNE2, SYTL1, TAB3, TAF1, TAF2, TANK, TAOK2, TAP1, TARBP1, TARDBP, TARS2, TBC1D10A, TBC1D17, TBC1D2B, TBC1D7, TBCEL, TBP, TCF12, TCF3, TCIRG1, TCP11L2, TCTN3, TDRD7, TEC, TEDC1, TENT2, TENT4A, TET2, TEX10, TEX14, TFDP1, TFPT, TG, TGOLN2, THADA, THAP7, THOC2, TIA1, TIAL1, TINF2, TJAP1, TK2, TLE3, TLK2, TMBIM4, TMBIM6, TMC6, TMCC1, TMEM120A, TMEM126B, TMEM131, TMEM161B, TMEM183A, TMEM25, TMEM259, TMEM268, TMEM50B, TMEM69, TMEM87B, TMEM91, TMEM9B, TMUB2, TMX2, TNFAIP8, TNIP1, TNIP2, TNK2, TNRC18, TNRC6A, TOE1, TOGARAM1, TONSL, TOP1, TOP3B, TOP6BL, TOR1AIP1, TPCN2, TPM1, TPMT, TPRA1, TRAPPC10, TRAPPC14, TRAPPC2L, TRAPPC6B, TREM1, TRERF1, TREX2, TRIM21, TRIM26, TRIM35, TRIM68, TRIM8, TRIP12, TRMT2B, TRMT61B, TRPV2, TSEN15, TSEN54, TSG101, TSPAN31, TSPAN32, TSPAN4, TSPOAP1, TTC13, TTC28, TTC3, TTC31, TTF1, TTI1, TTLL3, TUBGCP6, TWF1, TXNDC17, TXNRD1, TXNRD2, U2AF1L4, U2SURP, UAP1, UBA7, UBAP2L, UBE2Q1, UBE2Q2, UBE3B, UBE3C, UBN1, UBP1, UBR4, UBR5, UBXN11, UBXN2B, UBXN4, UCHL5, UCKL1, UGGT1, UHRF2, ULK3, UNC119, UNC50, UNC93B1, UNK, UPF3A, UPP1, USF1, USP10, USP28, USP32, USP53, USP8, UTP18, UTP4, UTRN, VAMP1, VAPA, VARS2, VCF1, VCPKMT, VEZT, VPS51, VTI1A, WASHC2C, WBP1, WDR19, WDR24, WDR25, WDR26, WDR41, WDR55, WDR59, WDR6, WDR70, WDR73, WDR83, WIPF1, WNK1, WRAP73, WTAP, XBP1, XPNPEP1, XRRA1, YAF2, YBEY, YDJC, YIPF6, YJU2B, YPEL5, YY1AP1, ZBED11, ZBP1, ZBTB35, ZBTB38, ZBTB43, ZC3H11A, ZC3H14, ZC3H18, ZC3H4, ZCCHC9, ZCRB1, ZDHHC13, ZDHHC16, ZDHHC5, ZDHHC9, ZEB1, ZFAND2B, ZFC3H1, ZFPL1, ZFYVE19, ZGPAT, ZMIZ2, ZMYND8, ZNF106, ZNF154, ZNF18, ZNF276, ZNF33A, ZNF395, ZNF446, ZNF655, ZNF664, ZNF711, ZNF780B, ZSCAN25
Column: 41408_2022_759_MOESM9_ESM.xls-t_4_14-geneSYM
Caption: events were common to all MM subtypes (Fig. 1F, Supplementary Fig. 3, Supplementary Table **2**)  Supplementary Table 2

Genes (1041): AAMP, AASS, ABCD4, ABCF1, ABCF3, ABHD17A, ABHD4, ACAA1, ACBD4, ACP1, ACSL3, ACTN4, ACTR10, ADAM15, ADAM19, ADGRE5, ADIPOR1, ADIPOR2, ADRM1, ADSS2, AGAP2, AGTPBP1, AK2, AKAP12, AKAP13, AKNA, ALDH3B1, ALG2, ALKBH2, ALKBH6, ANKRD11, ANKRD13D, ANKRD28, ANKRD50, ANKS6, ANKZF1, ANXA5, ANXA6, AP1B1, AP1G2, AP3S2, AP4M1, APEX2, APLP2, APMAP, APTX, AQP3, ARAP1, ARFGAP2, ARFRP1, ARHGEF1, ARHGEF2, ARHGEF7, ARID4B, ARL1, ARMC2, ARPC2, ARRDC1, ARRDC3, ASAP1, ASH2L, ASIC1, ASNS, ATAD2, ATF3, ATG10, ATG16L1, ATG16L2, ATG4D, ATG9A, ATOSA, ATOSB, ATP13A2, ATR, ATXN1, ATXN2L, ATXN3, B4GALT3, B4GALT4, BACH2, BANP, BAP1, BAZ1A, BAZ2A, BBX, BCAS3, BCL2L11, BCLAF1, BCOR, BCORL1, BCR, BCS1L, BID, BLNK, BLTP3A, BMAL1, BOD1L1, BRAT1, BRD9, BRF1, BRPF1, BRWD1, BTBD1, BZW2, C14orf93, C16orf86, C1orf50, C2orf76, CADPS2, CALCOCO1, CAMK2G, CANT1, CAPN12, CAPN7, CAPRIN2, CARD16, CARD9, CARM1, CARS1, CASC3, CASP10, CASP8, CAST, CBX7, CC2D1B, CCAR2, CCDC157, CCDC159, CCDC90B, CCHCR1, CCM2, CCND3, CCNDBP1, CCNL1, CCNL2, CD160, CD300A, CD44, CD46, CD79B, CDC16, CDC42, CDK10, CDK11B, CDK13, CDK14, CELF1, CENPT, CENPV, CEP152, CEP170, CFP, CGREF1, CHCHD7, CHD8, CHMP7, CIRBP, CIROZ, CLASP1, CLDND1, CLINT1, CLK1, CLK2, CLK4, CLMN, CLN3, CNIH1, CNKSR1, CNOT1, CNOT9, CNTROB, COA1, COASY, COBLL1, COG2, COG7, COPS7B, COQ6, CORO1B, COX15, COX20, CPAMD8, CPNE1, CPNE2, CPSF4, CREBZF, CREM, CRLS1, CSAD, CSE1L, CSNK1E, CTC1, CTSA, CTSH, CTU2, CXXC1, CYP2R1, CYRIB, CYTH1, CYTH4, D2HGDH, DALRD3, DCAF1, DCAF17, DCP1A, DCTN4, DCUN1D2, DDX27, DDX39B, DDX47, DDX51, DDX55, DDX59, DEDD, DEF8, DENND1A, DENND1B, DENND4B, DENND5B, DGKA, DGUOK, DHRS13, DIABLO, DIP2A, DIP2B, DLD, DLG1, DMPK, DNAAF5, DNAJC19, DNHD1, DNM2, DNPEP, DPH5, DPH7, DPP7, DPP9, DPY19L3, DST, DTYMK, DUS2, DUS3L, DUSP22, DUSP5, DUT, DYRK1A, DZIP3, EAF1, ECHDC2, EEF1AKMT2, EEIG1, EFCAB14, EGLN1, EGLN2, EIF2B5, EIF3B, EIF3G, EIF3J, EIF4A2, EIF4E2, EIF4E3, EIF5A, EIF6, ELAC1, ELAC2, ELK1, ELK3, ELL2, ELMO2, ELMOD3, ELP6, EML2, EML3, EML6, ENTPD6, ENTR1, EOLA2, EPB41L2, EPG5, EPS15L1, ERBIN, ERGIC2, ERLIN1, ERLIN2, ESR1, ESYT1, ESYT2, ETV5, ETV6, EZH2, FADS3, FAHD2A, FAM120B, FAM193B, FAM53C, FAM76B, FANCI, FASTK, FASTKD4, FBXO4, FBXO7, FCF1, FCGR2A, FCHSD1, FDPS, FER, FGD2, FHOD1, FLAD1, FLNA, FLYWCH1, FMNL1, FNBP4, FNDC3A, FOXJ3, FOXK2, FOXN2, FOXP4, FUBP1, FUS, FYN, GABRR2, GAK, GALE, GALNT2, GALT, GAPVD1, GART, GATAD2A, GBA2, GCN1, GET4, GFM1, GGA3, GGCX, GIT2, GK5, GLCCI1, GLS, GNB5, GNL2, GOLGA2, GOLGB1, GOLIM4, GOLT1B, GORAB, GORASP1, GPBP1, GPBP1L1, GPD1L, GPN3, GPR155, GRINA, GSAP, GTF3C2, GUK1, HADH, HAUS5, HAX1, HBP1, HCFC1, HDAC10, HDAC5, HDAC7, HDAC9, HDDC3, HDLBP, HECTD3, HELZ, HELZ2, HERC1, HERC3, HGS, HIRA, HIVEP3, HMGCS1, HMGN1, HMGXB3, HNRNPH3, HPS4, HRAS, HSD11B1L, HSF1, HSPA9, HUWE1, HYOU1, IARS2, ID1, IDE, IDH3A, IDI1, IFI16, IFI44, IFRD2, IFT52, IGFLR1, IGLL5, IKZF1, IKZF3, IL15RA, IL18BP, IL5RA, IL6ST, ILF3, INCENP, ING4, INO80C, INO80E, INPP5A, INPP5K, INPPL1, INTS13, INTS14, INTS3, IRF5, IRF9, ISCA1, ISYNA1, IVNS1ABP, IZUMO4, JMJD7-PLA2G4B, KANK1, KANSL3, KAT6B, KATNA1, KCTD20, KDM2B, KDM4C, KDM6A, KHDC4, KIAA0319L, KIF1B, KIF21A, KIF22, KIF9, KLC1, KLC4, KLF2, KLHL2, KLHL24, KMT2A, KMT2D, KRIT1, L3MBTL1, LAMTOR5, LARP4, LETMD1, LHPP, LIG3, LLGL2, LMBR1L, LMF1, LOXL2, LPCAT4, LRCH4, LSM14A, LSR, LSS, LTAP1, LTBP3, LTO1, LUC7L2, LUC7L3, LY9, LZTFL1, M6PR, MACROH2A1, MAD1L1, MAEA, MAN2A2, MAN2C1, MAP1LC3A, MAP2K7, MAP3K13, MAP3K8, MAPK3, MAPK7, MARCHF6, MARF1, MAST2, MASTL, MBD1, MBNL1, MBTPS1, MCM7, MCM8, MECP2, MED12, MED15, MED30, MEF2A, MEF2C, METTL25B, MFF, MFSD1, MGAT1, MICAL1, MICALL1, MIDEAS, MIEF1, MIOS, MLH1, MLX, MLXIP, MNMIP1, MON1B, MOV10, MPHOSPH9, MPPE1, MPV17, MRPL32, MRPL49, MRPS6, MRTFA, MTERF4, MTG1, MTHFD1L, MTMR1, MTOR, MVD, MXRA8, MYEF2, MYL12A, MYL6, MYLK, MYO15B, MYO9B, NAA16, NAA20, NADK2, NAGK, NAP1L4, NARF, NBPF9, NCF4, NCOA7, NCOR2, NDUFA3, NDUFAF7, NDUFS2, NDUFS4, NEBL, NECAB3, NEIL1, NEK4, NEK9, NELFCD, NFAT5, NFATC1, NFKB1, NGLY1, NHERF1, NIN, NIPBL, NKAP, NKTR, NLRC5, NMRK1, NOC4L, NOSIP, NPHP3, NR2C1, NR2C2AP, NR4A1, NT5C3A, NUDT17, NUP155, NUP188, NUP205, NUP54, OARD1, ODF2, OGDH, OGFOD2, ORMDL1, OS9, OSBPL9, OSGEP, OXSR1, P2RY10, P4HTM, PABIR2, PAN2, PANK4, PAOX, PAPSS2, PAQR6, PARP12, PARPBP, PAXIP1, PCID2, PCIF1, PDCD10, PDCD4, PDE4DIP, PDPK1, PELI1, PELP1, PER1, PEX19, PEX26, PFAS, PFDN5, PFKL, PGAP3, PGS1, PHC3, PHF11, PHF14, PHF20L1, PHKG2, PHYKPL, PI4KB, PIGG, PIGO, PIGX, PIK3IP1, PIKFYVE, PILRB, PIN4, PIP4K2C, PIP5K1A, PIP5K1C, PITRM1, PKD1, PLCD1, PLD3, PLEKHM1, PLSCR1, PMM2, PMS2, PNPLA6, POFUT2, POLB, POLG, POLL, POLM, POLR1H, POLR3H, PORCN, PPARA, PPFIA1, PPFIA3, PPHLN1, PPIL3, PPM1K, PPP1R12A, PPP1R12C, PPP1R13B, PPP1R16A, PPP1R35, PPP1R7, PPP2R2D, PPP2R3C, PPP2R5C, PPP3CC, PPP4R3A, PPRC1, PPT2, PQBP1, PRDM2, PRIMPOL, PRKACA, PRKAR1A, PRKCD, PROSER1, PRP4K, PRPF31, PRPF40A, PRR12, PRR14, PRRC2A, PRRC2B, PRXL2C, PSEN2, PSMC1, PSMD12, PSMD13, PSMD14, PSMD5, PSME2, PTCD3, PTK2B, PTMA, PTPN2, PTPN6, PTS, PUM1, PUS3, PYM1, RAB24, RAB28, RAB30, RAB35, RAB5IF, RAB6A, RAB8B, RABEP1, RABGAP1, RABGAP1L, RABGEF1, RAD54L2, RAI1, RALGAPA1, RALGDS, RALGPS1, RANBP3, RANGAP1, RAP1B, RAP2C, RARA, RASSF7, RBM10, RBM23, RBM25, RBM39, RBM5, RCBTB2, RCOR3, RCSD1, REC8, RELT, REPIN1, RERE, RETSAT, REV1, REXO1, RFC1, RFT1, RFX1, RGS3, RHBDF2, RHOF, RHOT2, RIC1, RIGI, RINT1, RIOK1, RIPK1, RLIG1, RNF111, RNF123, RNF14, RNF145, RNF185, RNF38, RNF41, RNH1, RPL18A, RPL21, RPL7L1, RPL9, RPS15, RPS24, RPS6KL1, RPS7, RPS9, RRAS, RREB1, RRP12, RSAD1, RSRC2, RTN3, RUFY1, RUSC1, RUVBL1, RWDD1, RYK, SAP130, SAP30BP, SAP30L, SAR1A, SAT1, SAXO6, SBF1, SCAF11, SCART1, SCFD1, SDCCAG8, SEC11A, SEC24C, SEC61A1, SECISBP2, SENP1, SFI1, SFMBT1, SFXN4, SH3TC1, SIPA1, SIRAL2, SIRT5, SLAMF1, SLC12A6, SLC20A1, SLC23A2, SLC2A11, SLC30A5, SLC30A6, SLC33A1, SLC35A3, SLC37A3, SLC38A1, SLC45A4, SLC5A6, SLC66A1, SLC66A2, SLC6A9, SLC71A1, SLC75A1, SLC7A6, SLC7A7, SLC9D1, SLCO5A1, SLMAP, SLTM, SLX9, SMAD5, SMARCA2, SMARCC2, SMARCD1, SMG6, SMIM7, SNAP23, SNAP47, SNAPC3, SNRPE, SNW1, SNX11, SOD2, SON, SP140L, SPAG4, SPAG5, SPCS2, SPINDOC, SPNS1, SPOP, SPOPL, SREK1IP1, SRFBP1, SRP9, SRSF11, SRSF7, SS18, SSBP1, SSH1, SSR2, ST3GAL5, ST3GAL6, ST6GAL1, STAT2, STAU1, STAU2, STK11IP, STK26, STK40, STRN3, STRN4, STYXL1, SUGT1, SUN1, SUN2, SUPT20H, SYNE2, SYTL1, TAOK2, TAP1, TARDBP, TARS2, TBC1D12, TBC1D14, TBC1D15, TBC1D17, TBCEL, TBP, TCF12, TCOF1, TDP1, TEDC1, TENT2, TESK2, TET3, TEX10, TFPT, TGDS, THADA, THAP7, THOC2, THUMPD2, TIA1, TIAL1, TIMCC, TINF2, TLK2, TMBIM6, TMEM116, TMEM126B, TMEM131, TMEM141, TMEM161B, TMEM183A, TMEM259, TMEM263, TMEM267, TMEM268, TMEM39A, TMEM41B, TMEM69, TMEM87A, TMEM91, TMEM9B, TMUB2, TMX2, TNFRSF14, TNIP1, TNIP2, TNK2, TNRC18, TNRC6A, TNRC6B, TONSL, TOP1, TOP1MT, TOP3A, TOP3B, TOP6BL, TOR1AIP1, TPCN2, TPRA1, TPT1, TRADD, TRAPPC10, TRAPPC13, TRAPPC2L, TRAPPC4, TRIM26, TRIM8, TRMO, TRMT2B, TRMT61B, TSEN15, TSPAN31, TSPAN4, TSPYL2, TTC3, TTC38, TTF1, TTLL3, TUBE1, TUBGCP6, TUT4, TVP23C-CDRT4, TWF1, TXLNA, TXNDC11, TXNDC17, TXNRD2, U2AF1L4, U2SURP, UAP1, UBE2Q1, UBE3A, UBE3C, UBN1, UBP1, UBR5, UBXN4, UCKL1, UHRF2, ULK3, UNC45A, UNC50, UNK, UPF2, UPF3A, UPP1, URI1, USF1, USP10, USP28, USP32, USP4, USP53, UTP18, VAMP1, VDAC2, VPS13B, VPS33B, VPS52, VRK1, WBP1, WDR24, WDR25, WDR41, WDR55, WDR59, WDR73, WDR83, WDR90, WIPF1, WRAP73, WTAP, XBP1, XPNPEP1, XPNPEP3, XPO1, YDJC, YIPF6, YJU2B, ZBP1, ZBTB38, ZC3H11A, ZC3H14, ZC3H18, ZCCHC17, ZCCHC9, ZDHHC16, ZDHHC5, ZDHHC6, ZFAND2B, ZFAND6, ZFYVE19, ZGPAT, ZMYM2, ZMYND11, ZNF276, ZNF280D, ZNF415, ZNF446, ZNF517, ZNF530, ZNF638, ZNF655, ZNF664, ZNF780B, ZNG1B, ZNHIT3, ZSCAN12, ZSCAN25, ZW10, ZXDC
Column: 41408_2022_759_MOESM9_ESM.xls-del1p-geneSYM
Caption: events were common to all MM subtypes (Fig. 1F, Supplementary Fig. 3, Supplementary Table **2**)  Supplementary Table 2

Paper: PMC9763261 (part 1 of 4)
